Paper: PMC11269506
Source: Rummagene, which extracts columns of genes from supplementary tables. Genes are given as human symbols even where the study used another organism, and not in the table's order.

Column: 12311_2024_Article_1662.nxml-Table_1-Diagnosis
Genes (5): ATXN3 CACNA1A NOP56 PDYN PRKCG

Column: 12311_2024_Article_1662.nxml-Table_1-Genetics
Genes (7): CD99L2 ERCC4 NOP56 PDYN RFC1 RPS6KA5 SYNE1
